Paper: PMC8381529
Source: Rummagene, which extracts columns of genes from supplementary tables. Genes are given as human symbols even where the study used another organism, and not in the table's order.

Column: 12935_2021_Article_2144.nxml--Target_gene
Caption: pathway in gliomas can be divided into the following types as shown in Table **1**  MiRNAs involved in STAT3 signaling pathwaySTAT3STAT3/STAT5ASTAT3/SAMD4SOCS3PIAS3CTGFCADM1KIF20AAP-2αGRIM-19TERF2IPFZD6/ALDH1A3RECKPCDH8RHOBPDGFRα–
Genes (11): CADM1, CCN2, KIF20A, NDUFA13, PCDH8, PIAS3, RECK, RHOB, SOCS3, STAT3, TERF2IP
